Source: Rummagene, which extracts columns of genes from supplementary tables. Genes are given as human symbols even where the study used another organism, and not in the table's order.

Genes (14): AGER, CNN1, GAPDH, MMP1, MMP2, MMP3, MMP7, MUC5AC, MUC5B, S100A12, SCGB1A1, SCGB3A2, SFTPD, TP63
Column: media-1.pdf-7-Antigen

Paper: PMC12132224
